Paper: PMC2841122
Source: Rummagene, which extracts columns of genes from supplementary tables. Genes are given as human symbols even where the study used another organism, and not in the table's order.

Column: 1476-4598-9-51-S1.XLS-High_Stringency_Gene_List-Unnamed_3
Caption: containing 27,800 loci to identify methylated CpG islands in 5 breast cancer cell lines (HCC**1**)  Additional file 1High Stringency Gene List. This file shows all the genes which fulfilled the highest stringency criteria, 1 or more promoter probes scoring greater than 10 in 4 or more cell lines  Click here for file
Genes (261): AATF, ABCA1, ABCC9, ADAMTS16, ADAMTS7, ADCYAP1, ALOX12, ALX4, ANKDD1A, ARHGEF25, ASZ1, BARHL1, BARHL2, BARX1, BARX2, BCL6, BCOR, BEND4, BIRC2, BMPER, BUB3, CACNA1G, CBX6, CBX8, CCDC8, CCK, CCND1, CDH3, CDKL2, CEBPA, CEP85, CFAP44, CHAD, CHRM1, CIDEA, CKM, CNOT3, CNTNAP5, COL21A1, COL24A1, COL6A1, COLEC11, CPAP, CPEB1, CRABP2, CRYBG2, CYP1A1, DCSTAMP, DLL4, DLX1, DLX4, DMRT2, DMRT3, DNAJC13, DPP6, DUSP4, EBF1, EBF2, EFNA3, EGFLAM, EGFR, EN1, EVX1, FBXO44, FEZF1, FEZF2, FGF12, FKBP4, FOXA1, FOXB1, FOXB2, FOXC2, FOXD2, FOXD3, FOXE1, FOXF1, FOXF2, FRZB, FXYD4, G3BP1, GABPA, GAD1, GATA4, GATA6, GBX2, GHSR, GOLGA3, GSC, GSX1, H3C12, H3C6, HAND1, HAND2, HELT, HHEX, HMX2, HOXA11, HOXA13, HOXA2, HOXA3, HOXA5, HOXA6, HOXB13, HOXB8, HOXC11, HOXC12, HOXC5, HOXC8, HOXD10, HOXD12, HOXD3, HOXD8, HPCAL4, ICAM4, INSM1, IRX1, IRX3, IRX4, ISL2, KLF11, KLHL40, LBH, LBX1, LEF1, LHX2, LHX8, LIN28B, LYL1, MAD2L1BP, MAFB, MAGI2, ME3, MED31, MEIS1, MEST, MIER2, MOS, MPPED2, MSH4, MT1A, MT1B, MTARC1, MYBPC3, NAV1, NEUROD1, NFATC1, NID2, NKX2-1, NKX2-2, NKX2-3, NKX2-5, NKX2-8, NKX6-2, NPAS3, NPAS4, NPBWR1, NR2E1, NUP58, OLIG3, ONECUT1, OSR1, OTP, OTX1, OTX2, P2RX2, PACSIN3, PAQR9, PARP4, PAX2, PAX3, PAX6, PAX9, PCDH19, PCDHA11, PCDHA13, PCDHB15, PCDHGA12, PCDHGA3, PCDHGA4, PCDHGA5, PCDHGA7, PCDHGB4, PCDHGB5, PCDHGB6, PCDHGB7, PDLIM1, PDX1, PENK, PITX2, PKN1, POU4F1, PRAC1, PRLHR, PROC, PRRX1, PTP4A2, RAB12, RAB37, RASGRP2, RAX, RFX4, RNF139, RPP25, RPS6KA3, RUNX3, S1PR3, SALL1, SALL3, SEMA6B, SESN3, SFRP2, SGIP1, SGK1, SHOX, SHOX2, SIM1, SIM2, SIX3, SIX6, SKOR1, SLC2A2, SLC38A4, SLC4A11, SLC6A2, SNAP25, SNTG1, SOX1, SOX17, SOX7, SOX9, SPTBN2, SYT15, SYT6, TADA1, TBX15, TBX18, TBX20, TBX5, TBXT, TCF4, TFAP2C, TLE3, TP53INP1, TRIM40, TRIM59, TRIM67, TUBB2B, UPK3A, VAX1, VGLL2, VSX1, ZBTB32, ZNF132, ZNF177, ZNF503, ZNF528, ZNF556, ZNF560, ZNF592, ZNF671, ZNF764

Column: 1476-4598-9-51-S2.XLS-DAVID_output-Unnamed_1
Caption: We used the MIRA assay in combination with genome-wide CpG island arrays containing **2**  Additional file 2Functional Annotation using the DAVID Bioinformatics Resource. This file shows the DAVID functional annotation table for the 32 selected candidate genes http://david.abcc.ncifcrf.gov/  Click here for file
Genes (31): ABT1, ASAP2, BARHL2, BUB3, CCNJ, CD44, CDH24, CIDEA, COMP, CPAP, DLGAP1, EMILIN2, EPSTI1, FBLN2, FOXF2, FOXQ1, GSC, KLF11, KLF13, LYPD5, MAD1L1, NRXN2, ONECUT1, PAX9, PHF2, POU4F1, SALL1, SALL3, SESN3, SIM2, TP53INP1
